Paper: PMC7233637
Source: Rummagene, which extracts columns of genes from supplementary tables. Genes are given as human symbols even where the study used another organism, and not in the table's order.

Column: ACTA-90-7.nxml--Gene_OMIM_ID
Genes (10): SLCO1B1 LPL CES1 ACE LDLR ABCB1 HMGCR PTGS1 CYP2C9 ADRB1
